Paper: PMC6531879
Gene lists read by software from the paper's tables and supplementary files (Rummagene). Names were converted to human gene symbols, whatever the organism studied; row order is not kept.

Column: mSphere.00047-19-st001.docx-0-Gene_Symbol
Caption: to define hits under a 3σ threshold as viral helpers and hits over a **2**  List of high-confidence hits identified after 36 h of RABV infectionaAvgDUSP5PRPF4BANP32EASB10ASNA1ATP6V0E2BUB1BCAMK2ACCDC155CDC25CCDC2L5CDC42BPGCDK5DAPK2EPHB2ERN1FBP2FGRFUKGLYCTKIMPAD1INPP1INPP5EITPKBKHKLATS2MAGI2MAP2K7MAP3K14MATKMINPP1MPP7MST1RNEK4NRBP2PAK6PDK4PFKFB1PIK3C2GPIP5K1CPKLRPLK4PLXNB2PPM1APPP1R12CPPP1R14DPPP1R2PPP1R7PPP2CAPRKD3PTPRHPXKRIOK2RNGTTRPS6KA2RPS6KA5RWDD2BSCYL1STRADBTLK1TRIB2TSKSTTBK2TTKUCK1WNK2FYNMTM1PPP1CCPTPN1PTPN2PTPN7PTPN9
Genes (315): TNNI3K, TTK, STK17B, DGKK, PIP5K1C, MAP2K4, AURKC, DUSP26, FBP2, SH3BP4, PPP1R14D, MAGI2, CDC25A, LHPP, SRMS, INPPL1, CDK12, PLK2, MTMR8, MAP3K14, CDC25C, FER, PIP4K2B, ENTPD8, RPS6KA5, PFKFB2, FIG4, PI4K2A, FCSK, SH3BP5L, PTK2, MFN2, NEK11, AKT2, MASTL, PKN1, NRGN, CDK19, DGKI, PPP1R7, DSTYK, KASH5, TRIB3, DUSP10, PDK4, TESK2, AK8, AKT1, AURKB, PPP2R2C, PPM1A, DUT, PPP1CB, MAP3K20, FLT4, PDGFRL, SGPP2, CSNK1A1, DOLPP1, ACP5, PRKCSH, PRP4K, NME4, FGFR3, FGFR4, CTDP1, ACVR2A, PTPN20, PPP3CC, PPP1R3B, NMRK2, CHP1, PTPRN, HK2, IKBKB, FES, KSR1, CDC42BPG, PRKD3, ENTPD5, ABL1, GRK5, BMP2K, FGFRL1, RPS6KB2, NEK7, MOK, ENTPD3, IQCH, CHTF18, PTPRS, FGFR2, TRAF3IP3, LYN, CDC42BPB, PTP4A1, CSNK1G2, FRK, PPP1R12A, SPHK2, ANP32E, PAK4, GCKR, PRKCA, PLPP6, RIOK2, UCK1, PIK3AP1, RPS6KA4, BMPR1A, TSKS, MINPP1, PLXNB1, MATK, CILK1, PHKG2, PP2D1, DGKQ, PFKFB1, PPP1R8, INPP5J, DDR1, DUSP4, ACYP1, DMPK, RIOK3, ASB10, PLPP3, MST1R, RYK, PTP4A3, RPS6KA6, PPP2R3A, ITK, STK38, PKM, MTOR, PTPN21, CAMK1G, PLPPR1, HDDC3, PTPRH, TNK1, INPP5E, AK1, LMTK1, WNK1, RWDD2B, TNK2, ROR1, CDK15, PPP1R3C, CHEK2, STK4, EPHA7, PPP1R11, CDK17, TXK, PTK2B, TGFBR2, DYRK4, PLPPR5, MAP3K5, SRC, GLYCTK, PPP1R1C, PRKAA1, DUSP5, TTBK1, STRADB, TRIB2, INSR, MRC2, STYK1, GALK2, NUDT8, CAMK1D, CDK4, LRGUK, PTPN9, PRKACB, INPP5D, PINK1, KHK, PPP2R5E, PDXP, PKN2, ATP6V0E2, PPEF1, INPP5K, PPP1R12C, DUSP9, CTDSP1, PPP1R14A, PFKM, TWF2, ACP7, MAPK11, SBK1, MVK, PDGFRB, PTPRM, DGUOK, PICK1, RNGTT, PPP1R2, DUSP19, CDC42SE2, BRSK2, AURKA, IKBKE, TIE1, CDK5, RPS6KL1, STK39, EPHB4, PPM1F, DUSP6, PPP2CA, CDK14, MTMR4, PRKDC, WEE1, LY6G5B, MAPK12, PAPSS1, MPP4, PRPS1, SSH1, PAK5, PPP2R3C, MAP3K10, INSRR, FGR, MAP3K9, DUSP1, EIF2AK1, LATS1, CLK1, MAPK8, PTPN11, PLPP1, NEK4, AURKAIP1, PPP1R1B, CHEK1, JAK1, SBF1, MPP1, CIB1, SBF2, DUSP7, PHACTR1, PIK3C2G, DUSP22, MKNK1, PDK3, ITPK1, PPP1R12B, MPP3, TPTE, PXK, MAP2K3, CALM1, PTPN5, KDR, TLK1, PLXND1, PTK7, DUSP18, PPP2R1A, SHPK, PPM1K, PAK6, PTPN14, MAP2K7, ADPGK, PLK1, ROCK1, CDK11B, BUB1B, DNAJC6, ALPI, PDK1, PNCK, ITPKA, NUDT6, ACVRL1, NT5C2, MAP2K1, MAPK13, PRPS1L1, PRKD1, CHP2, MAP3K11, PGK1, PDP1, MFN1, MOS, CIB3, PFKFB4, PFKFB3, RAF1, DOK1, SYNJ2, ENTPD2, MYLK2, EPHB2, PPP1R1A, PTPRO, TRRAP, SCYL2, MAPK1, RIPK4, PRKCD

Column: mSphere.00047-19-st003.docx-0-Gene_Symbol
Genes (13): DUSP5, NEK4, MAP2K7, FYN, RNGTT, NRBP2, PIP5K1C, PRP4K, MTM1, ERN1, PIK3C2G, MINPP1, RPS6KA5

Column: mSphere.00047-19.nxml--Gene
Genes (73): KHK, PPP1R14D, ERN1, PTPRH, PTPN2, GET3, TSKS, PDK4, MATK, ITPKB, BUB1B, LATS2, MTM1, NRBP2, RWDD2B, DUSP5, ASB10, FCSK, FGR, MST1R, PPP2CA, ANP32E, PKLR, RPS6KA5, PTPN1, PPM1A, ATP6V0E2, PFKFB1, PRKD3, PTPN9, FBP2, INPP5E, PRP4K, MPP7, PAK6, UCK1, GLYCTK, PLK4, SCYL1, PTPN7, CAMK2A, INPP1, PPP1R7, CDC25C, MAP3K14, BPNT2, RIOK2, TTBK2, NEK4, PPP1R2, MAGI2, RPS6KA2, PLXNB2, PIP5K1C, PPP1R12C, PXK, CDC42BPG, TRIB2, STRADB, TTK, FYN, EPHB2, CDK13, MINPP1, RNGTT, TLK1, CDK5, DAPK2, WNK2, PPP1CC, KASH5, MAP2K7, PIK3C2G
